Paper: PMC10917889
Source: Rummagene, which extracts columns of genes from supplementary tables. Genes are given as human symbols even where the study used another organism, and not in the table's order.

Column: fimmu-15-1327784.nxml-Table_1-Gene_Protein
Genes (9): FOXP3, CTLA4, NFKB2, AIRE, LCK, RELB, LAT, JAK3, STAT1
